Source: Rummagene, which extracts columns of genes from supplementary tables. Genes are given as human symbols even where the study used another organism, and not in the table's order.

Genes (1618): FGD6, POTEB3, ARFRP1, TMEM167B, PDK1, PTBP2, CEP104, TBC1D1, ZMYM4, ARLN, ACSL1, BMP10, RPL7, TPM3, CRIPT, PURA, CRTAP, CDV3, PAICS, SLC36A4, GRIA1, MAPK14, TYW1B, ATP5MC3, LRRC28, MBD1, UBR1, EEIG1, OR1D2, PLEKHG4B, CCNT1, RBMS3, TNFAIP3, FOLR1, RAB23, LARP6, STON1-GTF2A1L, EZH1, SMAD2, FLRT2, ARID2, ATF1, NKX2-5, LRRC32, ADAM19, AFF2, ENTPD4, ANKS6, WDFY2, UGT2B10, SEC14L6, SEMA6A, HHIPL1, PHEX, PDYN, GNAI1, RDH10, CCL18, TMEM70, PYGO1, ANKRD46, EFR3B, ARMCX5-GPRASP2, NYNRIN, CSNK1G1, MAN1B1, KCNJ15, GCNT3, TMEM8B, CNOT6L, DNAJC21, CFAP263, CDKL2, ZNF704, CHMP1A, ZBTB37, ZCCHC10, RAB29, PLEKHA3, SYNE3, ASB1, TRIM44, TNK2, RNF152, MARVELD2, SDHD, KLHL3, TRAF6, CALCR, ZIC4, NFATC2, STUM, TKFC, GASK1A, PCDH9, VENTX, GOLGA6A, BCO2, ARK2C, SLC43A2, SELENOH, VANGL1, PCDH12, UGT8, NUBPL, SCN4A, MCTP2, OR2C1, PIN1, LBR, THRSP, NKAIN3, HIF1AN, ICA1L, DDO, SEPTIN9, C1QTNF7, KBTBD11, JAM2, GALT, ISM2, DGKB, ZNF677, ZNF85, KCNK12, MAP10, PRUNE1, MGAT4C, SHTN1, MFSD8, CCNL1, HTR6, ARID3B, IKZF3, GOLGA3, WDR31, HDGFL3, RAB37, KLF12, HSBP1, CMTM4, NFIC, CERK, CPSF2, NAPEPLD, NTRK2, CDON, VPS13A, PIK3R5, CELA3A, TNFSF11, ZNF395, UCN2, EOMES, NEDD1, KCTD11, RNF150, ZNF514, LRRC73, KLF11, POLR3GL, MYO5A, SHISA7, FANCI, VWC2L, NR4A3, GALNT4, POGK, GALNT10, IPPK, PLCE1, SKAP2, AMFR, AVL9, SEMA4F, MEX3A, KAZN, PCLO, MARK4, ZNF592, UNKL, ITGA3, RTN4RL1, LEFTY1, FAM131B, DMRTA2, LZIC, SPOCK2, INO80C, ARHGAP32, SDR42E1, UBXN2B, MTUS2, RNF187, PSD3, RNF38, ZNF320, QTMAN, SAMD12, TERF2, ANO3, STT3B, RHOBTB1, INPP4A, CDH3, CCNJL, ICE2, LRRC57, NR1H4, RAP1B, THNSL2, GZF1, SPECC1, RND3, RGS8, TREM1, GIMAP1-GIMAP5, UBALD1, PARP8, CDK5R1, SLC7A6OS, NR2C2, PROB1, FMN1, C1orf50, XCR1, IP6K1, HSF2BP, KCNC1, CSF3, LHX9, PLLP, POLR3E, KBTBD3, OR51E1, PGAP1, FGF1, RAP2B, EPDR1, PEG10, SRGAP3, NOX4, IFT20, APOL4, FNDC3B, ALPK3, SREK1IP1, DDI2, SLC39A2, KIF21B, ARIH1, TMEM248, ZNF75A, RASA1, ITPK1, FOXD2, ZNF726, ANXA11, SPIRE1, SCFD2, SLC9A8, RABL2B, LDB3, PALLD, KCTD7, PTCHD4, OR8J3, UBE2W, TMED2, B3GALT5, APOL6, PPFIA4, GGA3, ASB7, FOXI2, KRI1, BTD, CALU, OR8D1, MEI4, TARDBP, NOTCH2NLC, LPAR3, TMEM170B, LYRM9, CCDC171, TFCP2, EXT2, TPCN1, DDAH1, GREB1L, ERGIC1, CILP, PAX5, TMX3, SPATA6, PDE1C, PLEKHJ1, ACKR5, GRIN2A, EGR2, DIS3, COL15A1, RPS6KA6, HINFP, ALDH6A1, NME9, HAUS2, MDFIC2, HLA-DMA, BAG5, XKR7, ZNF639, TUB, KCTD21, DPF3, TMEM237, SDK1, FAXC, MAP2K3, GALR1, DCAF8L1, MLEC, DHX36, ZNF736, SACK1F, CHID1, TRIM65, DIRAS1, TFRC, CIMIP5, CEP250, GOSR2, ZNHIT6, GPRC5B, DMRT2, DCX, MAOA, AHCYL1, SLC24A3, PHOSPHO2-KLHL23, TIFA, HYCC1, ARL3, ZNF449, MKLN1, HERPUD1, LEPR, CIBAR2, SLC39A14, KRTAP8-1, AQP4, LMCD1, CHMP7, PLAG1, INTS3, ATP5PD, SS18, ARHGAP9, KCMF1, RAB7A, HTRA4, SPATA1, BET1L, RAD54L2, KCNJ10, YPEL2, LRIG2, PTPN1, PTCHD1, HDAC4, ASCC3, TRPS1, PCDHB1, PHKA1, FECH, PDCD5, PBXIP1, RABL2A, VGLL4, DGKD, HYOU1, SEMA4D, UBE2S, CNDP1, DNM1L, WDR75, LIMD1, PARN, H2AZ2, SBF1, OR9K2, C17orf100, KCNK6, ARFGEF3, KBTBD6, NLGN2, ARPIN, ZBTB20, SOCS7, RAB3IP, ZNF585A, MCOLN2, DNMT3A, PADI3, ASAP1, WDR93, HMBOX1, PLEKHM1, NUP62CL, TRAPPC9, C10orf67, ANKRD10, GCNA, MARCHF8, KLF13, SLCO4C1, CHST15, KBTBD7, TRIM67, BAG2, MEF2D, IL16, RLIM, MATN1, RCHY1, TLR4, AKAP5, HM13, CALHM5, KLHL42, OTUD3, HHLA1, ZBTB4, LRP12, PTGER3, PTGR3, CHRNB3, LETMD1, CALCA, NEK9, MYH10, UBE2D3, IQCJ, FAM241A, MICU1, MEGF6, BABAM1, C2orf15, PRRG4, LRRTM4, PRND, GMEB1, TRIM66, BRAF, GATD1, L1TD1, RBL2, KRT78, CD109, POP5, SYNPO2, ASDURF, PRR18, ATP6V0A4, SLC31A1, MYRIP, MFHAS1, PON1, GRM1, SLC25A15, GNGT2, RBM8A, MECP2, KCNK7, PATZ1, WARS1, CHST11, TEX35, ATPAF2, NOTCH2NLA, CABP4, NKX2-3, CTSB, ZNF275, LSAMP, NTRK3, SDE2, SCAMP2, PGR, CDCA5, CASS4, ZNF142, ATG5, B3GAT1, PIP5KL1, HAS2, CLRN3, SHANK2, CTRC, WNT3, BTF3L4, POLR2J2, FAM120AOS, BLOC1S2, CBS, SSUH2, DDX60L, NEURL1B, ZKSCAN3, BACE1, POU2F1, TIMP3, ZNF398, ITCH, RPS28, FGF13, PPP3R2, LPAR2, IQCH, SHISA5, CMKLR1, GPRASP3, EIF4E2, S1PR1, LUZP1, FLT1, FUT9, SLC5A3, NEFL, SLC35E2B, SEPSECS, TMEM242, FCRL3, PML, SMTNL2, RASAL2, ZNF148, HEBP2, DRG2, VSTM2L, PRKACB, AP4M1, EGLN2, GATAD2A, ITM2B, POLR3A, GOLGA6C, DCAF8, WDR4, RAB11FIP1, ARL6IP6, CPNE8, CASP3, DOK6, C1orf21, RAB3B, CTIF, RXRG, ARHGAP27, RUBCN, TRAM2, RAB14, SPTLC3, SLC6A15, PRICKLE2, RBM28, GIGYF2, ADD2, JDP2, XDH, MCPH1, COPS8, MTCL3, PADI2, KCNE1, ZNF827, ARHGEF2, CRPPA, OGFOD3, KDM4E, TMEM9B, CT45A9, COL4A6, CD28, PLA2G4F, ANKRD13B, SMIM12, TMPRSS4, ANKRD23, EIF2AK3, ARPIN-AP3S2, ATP6V1A, EYA2, FNDC8, COL14A1, ITGA4, TNFSF4, STOX2, DDX31, CT45A7, OLIG2, TRIM17, MMP19, TSPYL5, TTBK2, CALML3, GATC, ATPSCKMT, BCORL1, NHLH1, RFFL, SMIM14, RASA2, BRK1, PCDH15, SRSF1, ARL17A, MIA2, GPR63, RPN1, ZMAT3, LIG3, PFKFB2, SRSF6, REEP1, HDDC3, PAEP, KIRREL3, PPP5C, SORBS2, NPAS3, MYLK, PUM2, AAK1, GNG2, FAM163A, CSNK2A1, SAMD8, TBCEL, CD164, NSD1, PDLIM3, PON2, SCGB2B2, VPS13C, SLC16A6, GALNT16, BIVM, TRIM9, DHTKD1, CHL1, DENND1A, NMT1, MYNN, PRTG, MYLK3, ARID4B, NBR1, SLC38A12, APTX, ACOT9, PAH, FOXO3, MAP3K20, LCP1, RBMS2, DMTN, UGP2, NFE2L3, DNAAF9, TMEM86A, TBC1D30, FAM117B, MSR1, KYNU, RFTN1, CD274, IQSEC1, ABI1, AGO3, RGS1, MLXIPL, GP2, FAM169A, UBL4A, NDUFA6, OR51D1, SPECC1L, FMOD, TM2D2, TOR1B, PLXNA2, VPS25, ABHD5, NIPSNAP3B, KLK13, ATE1, C7orf57, CD164L2, POLR1D, TMEM255B, GRAMD2A, CSDE1, MBP, ANKIB1, ST3GAL5, NAGPA, SRGAP2C, GALNT11, ZBTB34, CT45A5, PGBD5, CCDC82, XPNPEP2, ARL5A, CLSTN1, BRWD1, GUCY1A2, GFM1, COG6, VAMP3, FERMT3, MRPS35, MYPN, EPN1, FBXO31, UBE2Q1, LRPPRC, CMIP, EMG1, AVPR1A, ATP2B4, ABCA5, TCF19, GAR1, TMBIM4, ZNF793, SRL, ANTXR1, ITGAM, CDS1, PAGR1, KLF14, CWF19L2, EPS8L2, TRIM71, TTC38, SLAMF1, DRC4, CLK3, STK16, PPP1R3G, PPP1CB, ASTN2, CNNM4, SCAI, FRRS1L, METTL24, SLC25A53, RD3, KLK12, RTL10, ZC3H12C, AGBL3, THRA, MIA3, KIF24, PRKCE, ELP3, DIAPH2, BEND6, CAND1, NSG1, PCMTD1, LRRC7, USP37, ACBD5, SEPTIN6, ZNF134, PRR23A, GDF7, JPH4, ARL17B, EXTL3, PLPPR4, ZBTB33, SEZ6L2, ADGRL3, NAALADL1, TMEM170A, PUS10, SERTAD4, ZNF136, ENSA, BCL2L2, SLC20A1, ZNF587B, TK2, NRP1, SLC35D1, AMIGO3, CLEC2D, FAM47E-STBD1, CRCT1, ZNF512, SYN2, NSD2, UBE2E3, MSMO1, PGAM1, XYLT1, NPC1L1, RNF141, ADAMTS9, RGP1, ELMOD1, LIMK2, RRP8, NAIP, SYT6, ERLIN2, SNCA, KLRG2, CNGB3, UBE2I, POGLUT1, RABIF, TGOLN2, STX16, CFLAR, STX17, AP1S3, PPP1R3E, SARM1, ENOSF1, CERT1, LMAN2, LCOR, GTF2H1, RNF169, RBM3, PIK3R1, NRIP1, MTG1, ATP2B3, POTEM, AMER2, EDA, TMEM33, PIANP, NUDT16L1, DGCR8, PDE10A, CT45A8, ABCG1, VEGFA, STX7, TMEM236, TMEM178B, DACH1, RPS6KA3, C3orf22, DNAJB12, CENPN, FSD1L, OSBPL6, PPEF1, GPR176, CBFA2T3, DNAJC5, FAABTP, UBE2N, MAS1, ABCC1, CLDN23, VSIG4, HDIP1, SH3PXD2A, MDFIC, UVSSA, ALDH3B2, SGIP1, STRN4, NOL4L, TTYH2, CTSC, LYSMD4, RREB1, EIF4EBP2, HNRNPA3, MEA1, WIPF2, COX20, GCN1, DEMA1, SRP19, ZNF70, FHL5, FBXO36, HEXA, TMEM87A, TTLL12, NHEJ1, ZBTB43, MRPL43, RNF24, OTUD1, SPRR2E, SYT16, NXPH1, SPACA1, SNX12, PELO, MVB12B, LINS1, CUL3, UGT3A1, DGKI, CD6, DYNLL2, WDR12, BID, CDC42SE1, PTBP3, FAM13B, JPH1, CDC6, FAM76A, METAP1D, TRPV5, PMS2, E2F3, PHC3, FAM156A, MED9, PRR16, NHSL2, PCGF2, SH3BP5, ITGA11, CELF2, SMIM19, SKA2, NUFIP1, STMN1, LINGO1, DENND5B, UCHL5, STBD1, SLC7A11, SPRYD4, BRINP3, SGCD, RAD51D, BTN3A1, LOC102723475, CD300LG, DAB2IP, MID2, HAP1, SEL1L, PANK2, GPBP1, MOBP, RP2, C17orf75, NLK, YWHAG, RNF32, LSMEM2, ATP6V0E1, KIF1B, CYB5R5, KIAA1143, RNF130, FAM216B, AKT3, CRYL1, SNU13, ZMIZ1, GRM6, TRABD2A, USP48, CARF, TBPL1, EIF2AK2, NDUFS1, IL17REL, PPM1M, FAM149B1, SLCO5A1, ERCC6, NDUFA5, SOX8, RCOR1, SRRM4, HPCAL1, NET1, CTXND2, PCYOX1L, FBXO42, CHRNA4, IER5L, CDK19, FMNL3, NOX5, DTWD1, PCNT, SUPT4H1, DEF8, XPO7, KMT5B, PRKG1, ACSL6, NDUFC2-KCTD14, EPS15, MICOS10, UBXN2A, SYS1, RBM4, SCARB2, ATP23, SOX11, ARSD, CCL22, DNAJC27, DKK1, CDCA3, LIN54, PBX1, RAB3C, ELK1, TIMMDC1, TBC1D2B, SELENOI, ESR2, RETREG2, GRK5, SMARCB1, OPHN1, ADRA2B, TCP11L1, NOTCH2NLB, DDX25, CELF1, KCTD14, VTI1A, ZSCAN31, LRP8, RAPGEF6, VAX1, GDNF, HEPHL1, CSF1R, ARHGEF7, CLN8, HOXC13, GHR, METTL9, TENM1, BCL2L13, LAIR1, ZNF326, CEP135, PPP1R14C, TSPAN1, FBP2, PHLDA3, ZNF512B, ATP6AP1, CTCFL, ADAT1, GATD3, GCM2, TDRP, TADA2B, SLFN5, DENND2D, OTOA, TPT1, ABI3BP, VTA1, SLC16A3, ZSCAN5A, DDX6, SV2B, STK25, ENOPH1, STXBP4, SETDB1, LYRM7, RPL14, CD47, GPR155, TERB1, OLFML2A, IKZF4, MARCHF1, ENAH, SNX25, EOLA1, AMPH, KSR2, ZYG11B, C10orf53, HDAC5, NCAM1, KRT80, AGBL4, NETO2, PYCARD, METTL6, SLAIN2, FBXO33, LRATD2, ANKRD29, DEK, PDGFA, OPN3, ACACB, CA5B, CRACD, STYXL2, PITPNM3, TRPM3, GVQW3, TFDP2, SHISA9, MIEN1, MMAA, GIMAP5, MESD, NRARP, SETD3, ANKRD60, ATG16L1, DYNC1I1, VAPB, F2RL3, BOD1, SLC35A4, TRIM13, NCKAP5L, CARD8, SLC8A1, TYSND1, ADAMTS5, TOR1AIP2, MID1, FCAR, RNASEL, AKR1D1, PLEKHM3, MAPK1, BLOC1S5, TSPAN33, SLC60A2, GSTCD, SYT9, LARP4, NEDD8, PEX5L, PPP4R2, DMTF1, RALGAPB, CCDC160, ABL2, ZNF664-RFLNA, TXNDC9, CDH18, MKRN3, ZNF283, NRDE2, SOD3, PLXNA4, ZNF780B, MZF1, MTIF2, NUP62, PJA2, GAL3ST3, GXYLT1, HARS2, MACROD2, POC1B-GALNT4, INF2, CNDP2, BTBD7, ATG2B, CRACR2A, ARFGEF2, CYREN, ZSWIM3, GOLGA8F, SULF2, POLR3C, DAB1, NRG1, KLHL18, RNF166, ASXL2, TRIM10, BEND3, PGM5, B4GALT4, ATP5ME, PRSS36, FSTL5, NKD1, ZNF829, CEP44, NEO1, GLB1L, HNRNPU, TNPO2, SLC30A4, ZNF391, SRPK1, TXNRD2, CEP85, CAMSAP1, KMO, COPS7A, ELAVL2, DICER1, FAM161A, TCF7, DIO2, BTBD3, USP31, ERAP1, RPP30, MMP15, ABCG2, SNX20, SNRPD1, PTPRT, RALGPS2, RARB, CIITA, KCTD20, HGH1, PCNX4, ZNF891, RUNX1T1, TECPR2, MATR3, NOL4, ZHX1-C8orf76, TSN, STK33, CDC14B, CCN2, COX19, KIAA1958, GLRA3, POLR1G, PSMD5, NSD3, DCAF1, NIBAN3, B3GNT4, DCP1A, OLA1, GRIN2B, CDH19, FER, ADAP2, PERP, CXorf38, BICRAL, ZNF701, CCPG1, GFOD1, CEP41, CD84, UBN2, LACTB, CCDC6, FOSL2, CABCOCO1, ZNF423, KLF6, FAM168A, MRO, ZDHHC7, KIAA1549L, JCAD, KLF8, GAB1, ASB5, EOLA2, OR2J3, CFAP57, RAP1A, RAB30, RAG1, CLPP, MTERF4, SUGP2, C1orf122, PNMA8B, SFRP1, EIF5A2, SMAD7, VASH1, MTUS1, SPATS2L, OR51L1, ZNF785, CC2D2B, NACC1, MMGT1, PMM2, PAQR9, NOM1, RASL12, LRMDA, TESMIN, XPO4, GABRA3, TUBGCP4, ZNF185, PHTF2, ST18, GREM1, FXR1, VMAC, ZBTB21, IL13, GCA, ZXDA, STK38L, CHD2, GOLGA2, SYNGR1, TXLNG, EVL, RPL15, SLFN14, AIG1, DFFA, NPBWR2, TIPARP, SLC26A7, NT5C3A, RCAN2, QRFPR, NUP133, CPSF7, FARSA, BIRC6, STAM2, PRP4K, TOB2, PLPP7, LETM2, OR51A4, CLVS1, SLC60A1, TICRR, TDG, TMEM215, ZNF230, SLC30A8, GNAT1, TTC4, PTER, CANX, LIME1, LOC100288966, DEDD, FNDC5, CT45A6, ABLIM3, PLA2G2D, CA2, ERGIC3, NICN1, GANC, RBM27, ZMAT1, CTC1, PRX, LIPG, PEX2, APH1B, MEIS2, CLN5, ITGA1, CYBRD1, PKIA, NTNG1, SLC1A2, STK35, RPL27A, OR5A2, PACS2, RGMA, MINDY4B, MXD3, ZNF621, DAGLB, NDUFB5, KCTD8, OR8B8, DHCR7, FOXO3B, MCC, FAM13A, SNX22, MED4, ZNF106, OR2L5, PERM1, RASSF8, FAM199X, FKTN, HPS4, FKBP15, UHMK1, TRIM31, NHLRC2, ZBTB38, KCND2, NHSL1, GSX2, ZNF641, C19orf47, PDZD2, APLNR, AQP2, ZFP82, ARNT2, CREG1, SS18L1, LSS, C6orf89, MTO1, USP49, IRS2, KIF2A, PGAM4, MYO16, NAGA, INPP5K, AMMECR1L, ZNF337, AK4, OPRM1, GDPD5, SCRT1, IBA57, HACD4, RNF227, SIL1, SPPL3, EPHB2, USP42, EAF2, MOB1B, TXNDC2, ISM1, WNK3, CNTNAP3, MBL2, DIAPH1, LIN9, ERCC8, LYSET, ZC3H6, ZNF558, FBN2, RPRD1B, ZBTB10, WSCD2, EGLN3, PSPC1, ERBB4, DACT3, AMOTL2, GPSM2, FOS, GRAMD1B, ZNF346, NDRG1, WSB2, CMC2, ACTR3, PECAM1, STMP1, ETS2, VEGFD, PUS7L, CIRBP, DPY19L3, C15orf40, DENND6B, RABEP1, RAPGEF2, PLEKHA6, DRAXIN, CENPO, MYO9A, C1orf115, NRM, PRIMA1, C3AR1, MLH3, KLF9, SLC35A2, ALS2CL, C17orf113, ATP9B, MCTS1, TEX261, NTAQ1, MIGA1, RCAN3, IPO9, KCNMA1, AP5S1, ORAI2, KRT75, COLEC12, CCN4, WNT9B, BZW1, NLRP10, INPP4B, CASP7, OR2A5, FANCA, GNB1L, GOLGA6B, ZNF180, PLA2R1, KAT6A, ATP10B, IFI44L, MARCKSL1, ZKSCAN5, OR2M3, LEMD3, PPM1A, POLDIP3, STN1, OGG1, ZBTB7B, THOC5, MAP3K13, ONECUT3, PITPNA, CCDC141, DCSTAMP, DDA1, EML1, GNA12, ZHX3, ACSS1, SRSF12, FABP3, SLC35D4, CFTR, PPARGC1A, PFN4, CYP4F11, NR3C2, SLC35D2, TRDN, HOMER2, CES1, PLCB3, GRAMD4, U2SURP, GLS, CUBN, C1orf52, SOCS6, ZNF597, CCDC152, TMBIM1, PHF24, FOXL2NB, DDX23, UTP15, SELENBP1, TMEM131, FAM180B, SEMA6D, SYDE1, LMLN, VPS53, PTPN9, SESN3, SURF6, IKBKG, RC3H1, POLR2J3, NOX1, MGAT5, PGM3, CBX5, NDE1, TSC1, PMP22, PPP2R5E, CLC, NEDD4L, CFAP68, RBPMS, BAAT, NDST1, GOLT1B, MED22, ITPRIPL2, RBFOX2
Column: mmc4.xlsx-Sheet1-Supplementary_table_IV_Gene_targets_of_miRs_reported_in_figure_1_identified_by_miRwalk_with_a_propability_of_at_least_0_95
Caption: Supplementary Table IV

Genes (876): SERPING1, MICAL3, REEP1, CDH11, TM4SF4, SRPK1, H2AJ, SERPINB10, DCHS2, RAB10, SLC35A3, QTMAN, PAX7, SCAI, MCM8, CCDC174, DCLK1, ZBTB7A, PDK1, ZNF322, TMEM106B, KLHDC10, MMP16, COL17A1, SIDT1, CELF6, OR4D9, GALNT7, WASHC2C, LNPEP, DYNC2LI1, MISO1, EFCAB11, AMMECR1L, USP31, CAP1, ADAM10, PPP2R2B, ATL3, WBP2, PRKAB1, CYP3A5, CIAO2A, TET2, KCNN3, YWHAQ, CDHR3, ITGAE, KCNMA1, TTBK2, PGAP2, CRY2, TMPRSS2, CNNM1, TRPC4, TRIM44, CPEB3, MEIS1, NXPE3, SLC25A36, OR2T2, ICE2, EXTL3, YBX2, MAGT1, CACNA1B, GPX5, SLC25A15, ZC3H4, MCOLN2, ZNF37A, ZNF81, ZKSCAN2, PABPC5, CCDC85A, EMP1, RNF125, RAB3IP, TRAF6, TLNRD1, C3orf62, PLD5, SGK3, ZNF727, DRC8, TYSND1, ST6GALNAC3, SFPQ, KLK10, NHSL2, MAPT, FAM193A, CNTD1, KIF21B, PPP1R11, RNF38, ASTN2, SOCS6, POFUT1, KIAA0319L, RAVER1, SGPL1, WDR31, GPC6, FRY, USP45, PLCE1, MAP6D1, FOXN1, UPP2, CDK17, AMOTL2, MFAP2, CFAP61, RRAGD, CLNS1A, N4BP1, TNKS, CERT1, RAPGEF2, RPS6KA3, SLC25A4, HERPUD1, ATP8A2, SHISAL1, SLC4A8, POU5F2, TEX261, RC3H2, PRLR, MSL3, P2RX7, DNAJC15, LZIC, AZGP1, UBE2Z, GDE1, ANKRD23, SLC36A1, ANP32A, ZDHHC18, WSB1, CPSF2, DUS4L-BCAP29, RBM12, UBE3C, BBS2, NALF1, UQCC3, CAND1, PSMD12, CHD6, BTBD9, LYRM4, ELN, HDAC4, TMEM9B, IRGQ, ITPRIPL1, UBE2I, MAP3K20, PTGIR, ESR1, EIF4B, CRKL, CLXN, ZMAT1, ZC2HC1C, TMBIM4, MED17, PGGT1B, NCSTN, ZNF326, RAD51D, ENTPD6, IST1, PABPC4, SDR42E1, FBXO44, PIAS2, LUC7L3, TXNL1, SNX33, KCTD7, NKTR, GPRIN2, DDX3X, MIEF2, CPPED1, HOOK3, DAAM1, TRIM32, LEPROTL1, CYP11B1, S100A16, SCFD2, OR1D2, HERPUD2, RUNDC1, ZNF577, DLAT, PDE4D, ENDOD1, PFKFB2, LRRC63, MAP2K6, UTP6, ZNF532, CHAC1, MBNL3, FBXO45, ALDH3A2, RLBP1, ABLIM3, MSR1, NUFIP1, CNOT11, GRID1, CEP41, INTS6, CLDND2, KANSL1, TRMT2B, CYRIA, VPS29, DEF8, DDI2, PCSK6, SRPX2, CIBAR1, KRT38, PSD2, THRB, BSDC1, ZNF248, RAB17, GPATCH2L, SSTR2, ZBTB6, PMEPA1, NR4A2, SETD7, SYNE3, RNF217, ZFP82, CALHM5, ZNF526, RAD54L2, RASL10A, KCNE5, TAFA2, PHF23, FZD7, STMN2, CDKN1A, BTD, ADAMTS12, GSTO2, TKFC, TAF10, EIF4EBP2, MEF2A, UNC45B, UBE2D1, USF1, C1RL, KSR1, NRG1, SMURF1, HOXA11, FLVCR2, LMX1B, FHDC1, ENPP1, SYT9, FEZ2, ANXA13, DTWD2, MAGEC1, FKBP5, STXBP6, ARHGEF12, AIDA, IGSF8, KCTD16, OR2T35, OCA2, SWAP70, CANX, PDS5B, UVSSA, PTPN3, MON1A, SMIM12, ACO1, HNF1B, MAPK8, SULT1B1, GNG12, CHST9, SYT7, LANCL2, POLK, HMGB1, ATP6AP1, CYREN, FOXO3, ERI2, RPH3AL, PCGF5, APH1B, ARL6IP1, RLIM, KNSTRN, JRK, ANGEL1, ZNF284, SLC29A1, TNS1, DCTN5, TGIF2, AQR, CNOT9, CHFR, ETNK1, SPCS2, ALDH2, ATP6V1G2, SPTBN1, ZBTB37, ROCK1, PRSS16, OBSL1, RSBN1L, PLPP3, SMG6, RASSF8, GNG2, MPLKIP, SNRNP48, ECT2L, PEG10, L3MBTL4, DIPK1C, SENP8, RUNX1T1, CLSTN2, OPRL1, MED18, PISD, IL27RA, ITSN1, FOXJ2, GIMAP6, ARPP21, NRL, RASGRF2, SLC1A4, DIXDC1, BMAL2, PIM2, FAM227A, TBC1D2B, PRELID2, MGAT5, TPM3, ACVR2B, GPBP1, SORBS1, CNTNAP5, LIN28A, DSN1, ZNF670, ZNF484, GAS7, CCP110, PAQR6, IREB2, CNEP1R1, GRK3, FSD1L, LPGAT1, BTG2, NDUFB5, EPHB1, MAS1, FZD3, CCDC191, CCDC6, EFNA5, SCN8A, PITPNB, VTCN1, DRAM1, CCDC28A, PYGO2, APTX, PPP3R2, TRIM10, EIF2AK3, MIDEAS, TAF1C, CCR1, EXOC3, ARPC5, OR14I1, TADA2A, CTNND1, PPP1R10, RNF144B, STON1, SLC22A3, CBL, AGPS, HPS6, SETD4, TBC1D13, SLF2, WNT9B, SYPL1, DDX3Y, GNL3L, ADGRF4, ZIC3, C5orf24, PYM1, FAM153A, SENP5, PDE1C, ZSCAN26, ALKBH1, CCDC149, LRCH3, PRDM10, CACNA1C, ZNF652, RAX2, ENKUR, NFATC4, INTS6L, MAGOHB, CELF3, CHN1, CES4A, DNAJC19, PLA2G12B, PATL2, VHL, PEA15, CD84, SEC63, ERCC2, VPS26A, FER, TASOR2, FRMD1, KDM5D, TXNRD2, RAB22A, AGO1, TTC38, ULK3, ZNF772, ABHD2, UBA5, SLC25A45, MLLT10, VTI1A, ZNF529, EPB41L5, EEIG2, NLGN4X, NLGN1, PTPRB, ORAI2, ADA2, GFRA2, TMEM248, ACOX1, TGFBR1, DNPEP, ROBO2, MBNL2, PRPSAP1, PATE2, H2AZ2, MAP10, SENP1, IL24, CDKAL1, MAPRE1, FXN, YKT6, CLSPN, PRR14L, NREP, GIT2, PPM1D, BCAP29, SGCB, SRCAP, TNFSF11, SH3PXD2A, NFILZ, PTP4A1, SLC25A13, ATP6V1C1, CACNG2, PHF24, TIFAB, SCN4B, PCYT1A, PAIP2B, STK4, MEF2D, EPC1, PLXNA4, CENPN, ZNF519, MGA, MID2, PLEKHG3, KIF11, CCDC68, OR9Q1, AGAP2, GOLGA1, HMGN4, RPP25L, ZPR1, NCOA7, TRPV3, RGP1, CCNK, PPFIBP1, ATXN7L3, PCSK7, CNNM2, CIITA, DCAF8L1, AVL9, RPS6KA6, RAB33B, NMNAT2, RALA, LRRTM3, HOXB4, GAN, TWNK, RAB5B, SHLD1, MMAB, MYPN, GPR156, AMMECR1, HS6ST3, FLT1, FBXO9, SLC35B3, HPRT1, CLDN12, SRGAP2, PSMC4, YPEL2, ZC3H11B, GTF2A2, DDX10, PIANP, ELAVL2, HMGA1, TOM1L2, IFT46, IL11, PDE4B, TCEA2, SLC41A2, PGR, PDE11A, XIRP2, HDGFL3, SLC9B2, FLCN, SH3GLB1, ZNF778, UBFD1, MTPN, AAGAB, PRKCH, CNIH1, PPARGC1A, DIP2B, KCND1, ZNF512, STXBP4, SLC47A1, MYT1L, STX6, ETV3, NR2C2, PSENEN, MRPL43, GPR37L1, FSD2, FOXP1, MYCT1, SLC5A3, CLIC5, USP35, KAZN, KLF6, FLACC1, HNRNPA0, ZNF202, ITK, ZNF534, PPP2R5E, TMOD2, FRRS1, LRRK1, MAP3K9, WDR36, PLA2R1, COMMD9, PAK3, CACNB2, SLC6A4, PTPRD, CIMIP2C, GRM4, DDIT4L, FKTN, MORC2, DOCK4, AMFR, NUDCD1, SLC60A2, FRMD3, SLC16A12, KRAS, SYNC, SGO2, WDR97, TGIF2-RAB5IF, MAP7D3, LRIT2, ATOSB, HCLS1, ZBTB20, PDCD7, NYAP2, SLC5A1, ANO5, DIPK2A, PKD2, CYP4F3, ZFAND3, B3GALNT1, HEATR1, ZDHHC9, SLC9A6, TSPAN33, PON1, SLC25A21, ANTXR2, SPAG9, ABCC10, TFDP2, PBXIP1, DAW1, KCNA1, ARL5A, PCNX3, ASPH, PAQR9, KPNA6, UBE2A, GOSR1, KRTAP3-2, BPNT2, ERLEC1, ZC3HC1, CCDC134, POLR3E, PPP2CA, SKP1, FIGN, POU2F1, WHAMM, DERL2, NUP50, TRPV1, OTUD7B, ZNF654, UQCRQ, OPCML, PHLDA1, EYA1, NEK5, WDR24, SLC35F5, ZNF483, SHTN1, SH3TC2, SULF1, RBM23, DNMBP, TMED10, CELF1, ULK2, ZNF608, PLEKHA3, KLF2, CDH17, SLC35E3, HEMK2, CADM2, UBE3A, MYO5A, TTLL7, ZKSCAN8, TJP2, CFLAR, PRIMA1, C19orf47, TRMT61A, SEMA5B, HDX, PAFAH1B1, SLC2A4, NUCKS1, GPALPP1, CCDC184, EDARADD, KLRG1, PITPNM1, RTN3, MXD1, QSOX1, MBL2, GRB10, MSANTD3, UBAP2, VTA1, NEO1, CD200, MINDY1, VPS54, PRDM2, NECAP2, SUCO, LRATD2, CASP10, CHRNA7, CLNK, SNX22, GABPB1, RNF213, RAB5IF, SLC25A32, ZNF641, FBXO22, VCAN, HTR6, TRIM56, NLGN4Y, GMCL1, PRR11, ECHDC2, GJA3, ACSM2A, OR2V2, FBXO17, SLC6A11, GCC2, HSPA1A, MLEC, PTCD2, CXCR6, UBE2J1, PCYT1B, CNBP, SPATA6L, TSLIG3B, ARL17B, DTX3L, OPALIN, RPAP1, CNRIP1, SPARC, TIGIT, ITM2C, COA1, UBE2J2, PAPLN, TBL1XR1, FGF14, MYH10, B3GALNT2, ARNT, DDR1, MICB, DLK1, FAM53A, ZNF16, PLEKHA8, TAOK1, S100PBP, SLC30A7, PTPRQ, BACE1, NKAIN3, DNAL1, TSPYL4, ZFAND2A, SETDB2, BRD3, HECA, NRXN3, FAM240A, SV2C, CX3CR1, PMS2, ASB13, C8orf44-SGK3, SYNJ2, MALSU1, CREB3L1, CAMK4, ZBED4, GRIN2B, SGPP2, DPP6, PTPN4, OSM, CDC14A, PDK3, KLHL33, ADAMTS4, SH3KBP1, RNF135, DGKD, GAB1, TMEM178A, IDH3A, AZIN2, ZNF431, C1QL4, GNE, ZC3H11A, TOR1AIP1, CFAP44, ATXN1L, SPON1, ASRGL1, CREBZF, AP1M1, KCNK12, GPR55, MYLK4, NRBP2, PPIAL4H, USP15, SRSF4, GNB1, ATP6V1D, NTMT2, MRE11, TNFRSF13C, POU2F2, TENM4, CNKSR3, GAREM1, ANKRD22, AMACR, CPD, C21orf91
Column: mmc4.xlsx-Sheet1-Unnamed_2
Caption: Supplementary Table IV

Paper: PMC8489194 (part 1 of 3)
